Gene lists read by software from the paper's tables and supplementary files (Rummagene). Names were converted to human gene symbols, whatever the organism studied; row order is not kept.

Genes (15): S100A13 SOX9 TRAF6 TBP CASP1 CTNNB1 CEBPB A2M JAK3 IL1R2 NCOA2 IL2RG SOX2 CASP3 FKBP5
Column: etm-14-05-4647.nxml--Gene_symbol
Caption: with endometriosis (29–31). Details for the 15 literature-confirmed potential endometriosis biomarkers are listed in **Table III**  Details of the 15 potential endometriosis biomarkers in modules A and B demonstrated in literatureCEBPBCTNNB1FKBP5TBPNCOA2SOX2SOX9A2MCASP3TRAF6CASP1S100A13IL1R2IL2RGJAK3

Paper: PMC5704338
